Paper: PMC12397465
Source: Rummagene, which extracts columns of genes from supplementary tables. Genes are given as human symbols even where the study used another organism, and not in the table's order.

Column: 11357_2025_1594_MOESM3_ESM.xlsx-ChEA3_TF-Integrated_meanRank-TF
Genes (1609): ADNP, ADNP2, AEBP1, AEBP2, AHCTF1, AHDC1, AHR, AHRR, AIRE, AKAP8, AKAP8L, AKNA, ALX1, ALX3, ALX4, ANHX, ANKZF1, AR, ARGFX, ARHGAP35, ARID2, ARID3A, ARID3B, ARID3C, ARID5A, ARID5B, ARNT, ARNT2, ARX, ASCL1, ASCL2, ASCL3, ASCL4, ASCL5, ASH1L, ATF1, ATF2, ATF3, ATF4, ATF5, ATF6, ATF6B, ATF7, ATMIN, ATOH1, ATOH7, ATOH8, BACH1, BACH2, BARHL1, BARHL2, BARX1, BARX2, BATF, BATF2, BATF3, BAZ2A, BAZ2B, BBX, BCL11A, BCL11B, BCL6, BCL6B, BHLHA15, BHLHA9, BHLHE22, BHLHE23, BHLHE40, BHLHE41, BMAL1, BMAL2, BNC1, BNC2, BPTF, BRF2, BSX, CAMTA1, CAMTA2, CARF, CASZ1, CBLL2, CBX2, CC2D1A, CCDC17, CDC5L, CDX1, CDX2, CDX4, CEBPA, CEBPB, CEBPD, CEBPE, CEBPG, CEBPZ, CENPA, CENPB, CENPS, CENPT, CENPX, CGGBP1, CHAMP1, CHCHD3, CIC, CLOCK, CPEB1, CPXCR1, CREB1, CREB3, CREB3L1, CREB3L2, CREB3L3, CREB3L4, CREB5, CREBL2, CREBZF, CREM, CRX, CSRNP1, CSRNP2, CSRNP3, CTCF, CTCFL, CUX1, CUX2, CXXC1, CXXC4, CXXC5, DACH1, DACH2, DBP, DBX1, DBX2, DDIT3, DEAF1, DLX1, DLX2, DLX3, DLX4, DLX5, DLX6, DMBX1, DMRT1, DMRT2, DMRT3, DMRTA1, DMRTA2, DMRTB1, DMRTC2, DMTF1, DNMT1, DNTTIP1, DOT1L, DPF1, DPF3, DPRX, DR1, DRAP1, DRGX, DUX4, DUXA, DZIP1, E2F1, E2F2, E2F3, E2F4, E2F5, E2F6, E2F7, E2F8, E4F1, EBF1, EBF2, EBF3, EBF4, EEA1, EGR1, EGR2, EGR3, EGR4, EHF, ELF1, ELF2, ELF3, ELF4, ELF5, ELK1, ELK3, ELK4, EMX1, EMX2, EN1, EN2, EOMES, EPAS1, ERF, ERG, ESR1, ESR2, ESRRA, ESRRB, ESRRG, ESX1, ETS1, ETS2, ETV1, ETV2, ETV3, ETV3L, ETV4, ETV5, ETV6, ETV7, EVX1, EVX2, FAM170A, FBXL19, FERD3L, FEV, FEZF1, FEZF2, FIGLA, FIZ1, FLI1, FLYWCH1, FOS, FOSB, FOSL1, FOSL2, FOXA1, FOXA2, FOXA3, FOXB1, FOXB2, FOXC1, FOXC2, FOXD1, FOXD2, FOXD3, FOXD4, FOXD4L1, FOXD4L3, FOXD4L4, FOXD4L5, FOXD4L6, FOXE1, FOXE3, FOXF1, FOXF2, FOXG1, FOXH1, FOXI1, FOXI2, FOXI3, FOXJ1, FOXJ2, FOXJ3, FOXK1, FOXK2, FOXL1, FOXL2, FOXM1, FOXN1, FOXN2, FOXN3, FOXN4, FOXO1, FOXO3, FOXO4, FOXO6, FOXP1, FOXP2, FOXP3, FOXP4, FOXQ1, FOXR1, FOXR2, FOXS1, GABPA, GATA1, GATA2, GATA3, GATA4, GATA5, GATA6, GATAD2A, GATAD2B, GBX1, GBX2, GCM1, GCM2, GFI1, GFI1B, GLI1, GLI2, GLI3, GLI4, GLIS1, GLIS2, GLIS3, GLMP, GLYR1, GMEB1, GMEB2, GPBP1, GPBP1L1, GRHL1, GRHL2, GRHL3, GSC, GSC2, GSX1, GSX2, GTF2B, GTF2I, GTF2IRD1, GTF2IRD2, GTF2IRD2B, GTF3A, GZF1, HAND1, HAND2, HBP1, HDX, HELT, HES1, HES2, HES3, HES4, HES5, HES6, HES7, HESX1, HEY1, HEY2, HEYL, HHEX, HIC1, HIC2, HIF1A, HIF3A, HINFP, HIVEP1, HIVEP2, HIVEP3, HLF, HLX, HMBOX1, HMG20A, HMG20B, HMGA1, HMGA2, HMGN3, HMX1, HMX2, HMX3, HNF1A, HNF1B, HNF4A, HNF4G, HOMEZ, HOXA1, HOXA10, HOXA11, HOXA13, HOXA2, HOXA3, HOXA4, HOXA5, HOXA6, HOXA7, HOXA9, HOXB1, HOXB13, HOXB2, HOXB3, HOXB4, HOXB5, HOXB6, HOXB7, HOXB8, HOXB9, HOXC10, HOXC11, HOXC12, HOXC13, HOXC4, HOXC5, HOXC6, HOXC8, HOXC9, HOXD1, HOXD10, HOXD11, HOXD12, HOXD13, HOXD3, HOXD4, HOXD8, HOXD9, HSF1, HSF2, HSF4, HSF5, HSFX1, HSFX2, HSFY1, HSFY2, IKZF1, IKZF2, IKZF3, IKZF4, IKZF5, INSM1, INSM2, IRF1, IRF2, IRF3, IRF4, IRF5, IRF6, IRF7, IRF8, IRF9, IRX1, IRX2, IRX3, IRX4, IRX5, IRX6, ISL1, ISL2, ISX, JAZF1, JDP2, JRK, JRKL, JUN, JUNB, JUND, KAT7, KCMF1, KCNIP3, KDM2A, KDM2B, KDM5B, KIN, KLF1, KLF10, KLF11, KLF12, KLF13, KLF14, KLF15, KLF16, KLF17, KLF2, KLF3, KLF4, KLF5, KLF6, KLF7, KLF8, KLF9, KMT2A, KMT2B, L3MBTL1, L3MBTL3, L3MBTL4, LBX1, LBX2, LCOR, LCORL, LEF1, LEUTX, LHX1, LHX2, LHX3, LHX4, LHX5, LHX6, LHX8, LHX9, LIN28A, LIN28B, LIN54, LMX1A, LMX1B, LTF, LYL1, MAF, MAFA, MAFB, MAFF, MAFG, MAFK, MAX, MAZ, MBD1, MBD2, MBD3, MBD4, MBD6, MBNL2, MECOM, MECP2, MEF2A, MEF2B, MEF2C, MEF2D, MEIS1, MEIS2, MEIS3, MEOX1, MEOX2, MESP1, MESP2, MGA, MITF, MIXL1, MKX, MLX, MLXIP, MLXIPL, MNT, MNX1, MSANTD1, MSANTD3, MSANTD4, MSC, MSGN1, MSX1, MSX2, MTERF1, MTERF2, MTERF3, MTERF4, MTF1, MTF2, MXD1, MXD3, MXD4, MXI1, MYB, MYBL1, MYBL2, MYC, MYCL, MYCN, MYF5, MYF6, MYNN, MYOD1, MYOG, MYPOP, MYRF, MYRFL, MYSM1, MYT1, MYT1L, MZF1, NACC2, NAIF1, NANOG, NANOGNB, NANOGP8, NCOA1, NCOA2, NCOA3, NEUROD1, NEUROD2, NEUROD4, NEUROD6, NEUROG1, NEUROG2, NEUROG3, NFAT5, NFATC1, NFATC2, NFATC3, NFATC4, NFE2, NFE2L1, NFE2L2, NFE2L3, NFIA, NFIB, NFIC, NFIL3, NFIX, NFKB1, NFKB2, NFX1, NFXL1, NFYA, NFYB, NFYC, NHLH1, NHLH2, NKRF, NME2, NOBOX, NOTO, NPAS1, NPAS2, NPAS3, NPAS4, NR0B1, NR1D1, NR1D2, NR1H2, NR1H3, NR1H4, NR1I2, NR1I3, NR2C1, NR2C2, NR2E1, NR2E3, NR2F1, NR2F2, NR2F6, NR3C1, NR3C2, NR4A1, NR4A2, NR4A3, NR5A1, NR5A2, NR6A1, NRF1, NRL, OLIG1, OLIG2, OLIG3, ONECUT1, ONECUT2, ONECUT3, OSR1, OSR2, OTP, OTX1, OTX2, OVOL1, OVOL2, OVOL3, PA2G4, PATZ1, PAX1, PAX2, PAX3, PAX4, PAX5, PAX6, PAX7, PAX8, PAX9, PBX1, PBX2, PBX3, PBX4, PCGF2, PCGF6, PDX1, PEG3, PGR, PHF1, PHF20, PHF21A, PHOX2A, PHOX2B, PIN1, PITX1, PITX2, PITX3, PKNOX1, PKNOX2, PLAG1, PLAGL1, PLAGL2, PLSCR1, POGK, POU1F1, POU2AF1, POU2F1, POU2F2, POU2F3, POU3F1, POU3F2, POU3F3, POU3F4, POU4F1, POU4F2, POU4F3, POU5F1, POU5F1B, POU5F2, POU6F1, POU6F2, PPARA, PPARD, PPARG, PRDM1, PRDM10, PRDM12, PRDM13, PRDM14, PRDM15, PRDM16, PRDM2, PRDM4, PRDM5, PRDM6, PRDM8, PRDM9, PREB, PRMT3, PROP1, PROX1, PROX2, PRR12, PRRX1, PRRX2, PTF1A, PURA, PURB, PURG, RAG1, RARA, RARB, RARG, RAX, RAX2, RBAK, RBCK1, RBPJ, RBPJL, RBSN, REL, RELA, RELB, REPIN1, REST, REXO4, RFX1, RFX2, RFX3, RFX4, RFX5, RFX6, RFX7, RFX8, RHOXF1, RHOXF2, RHOXF2B, RLF, RORA, RORB, RORC, RREB1, RUNX1, RUNX2, RUNX3, RXRA, RXRB, RXRG, SAFB, SAFB2, SALL1, SALL2, SALL3, SALL4, SATB1, SATB2, SCAND3, SCMH1, SCML4, SCRT1, SCRT2, SCX, SEBOX, SETBP1, SETDB1, SETDB2, SGSM2, SHOX, SHOX2, SIM1, SIM2, SIX1, SIX2, SIX3, SIX4, SIX5, SIX6, SKI, SKIL, SKOR1, SKOR2, SLC2A4RG, SMAD1, SMAD3, SMAD4, SMAD5, SMAD9, SMYD3, SNAI1, SNAI2, SNAI3, SNAPC2, SNAPC4, SNAPC5, SOHLH1, SOHLH2, SON, SOX1, SOX10, SOX11, SOX12, SOX13, SOX14, SOX15, SOX17, SOX18, SOX2, SOX21, SOX3, SOX30, SOX4, SOX5, SOX6, SOX7, SOX8, SOX9, SP1, SP100, SP110, SP140, SP140L, SP2, SP3, SP4, SP5, SP6, SP7, SP8, SP9, SPDEF, SPEN, SPI1, SPIB, SPIC, SPZ1, SRCAP, SREBF1, SREBF2, SRF, SRY, ST18, STAT1, STAT2, STAT3, STAT4, STAT5A, STAT5B, STAT6, TAL1, TAL2, TBP, TBPL1, TBPL2, TBR1, TBX1, TBX10, TBX15, TBX18, TBX19, TBX2, TBX20, TBX21, TBX22, TBX3, TBX4, TBX5, TBX6, TBXT, TCF12, TCF15, TCF20, TCF21, TCF23, TCF24, TCF3, TCF4, TCF7, TCF7L1, TCF7L2, TCFL5, TEAD1, TEAD2, TEAD3, TEAD4, TEF, TERB1, TERF1, TERF2, TET1, TET2, TET3, TFAP2A, TFAP2B, TFAP2C, TFAP2D, TFAP2E, TFAP4, TFCP2, TFCP2L1, TFDP1, TFDP2, TFDP3, TFE3, TFEB, TFEC, TGIF1, TGIF2, TGIF2LX, TGIF2LY, THAP1, THAP10, THAP11, THAP12, THAP2, THAP3, THAP4, THAP5, THAP6, THAP7, THAP8, THAP9, THRA, THRB, THYN1, TIGD1, TIGD2, TIGD3, TIGD4, TIGD5, TIGD6, TIGD7, TLX1, TLX2, TLX3, TMF1, TOPORS, TP53, TP63, TP73, TPRX1, TRAFD1, TRERF1, TRPS1, TSC22D1, TSHZ1, TSHZ2, TSHZ3, TTF1, TWIST1, TWIST2, UBP1, UNCX, USF1, USF2, USF3, VAX1, VAX2, VDR, VENTX, VEZF1, VSX1, VSX2, WIZ, WT1, XBP1, XPA, YBX1, YBX2, YBX3, YY1, YY2, ZBED1, ZBED11, ZBED2, ZBED3, ZBED4, ZBED5, ZBED6, ZBTB1, ZBTB10, ZBTB11, ZBTB12, ZBTB14, ZBTB16, ZBTB17, ZBTB18, ZBTB2, ZBTB20, ZBTB21, ZBTB22, ZBTB24, ZBTB25, ZBTB26, ZBTB3, ZBTB32, ZBTB33, ZBTB34, ZBTB35, ZBTB37, ZBTB38, ZBTB39, ZBTB4, ZBTB40, ZBTB41, ZBTB42, ZBTB43, ZBTB44, ZBTB45, ZBTB46, ZBTB47, ZBTB48, ZBTB49, ZBTB5, ZBTB6, ZBTB7A, ZBTB7B, ZBTB7C, ZBTB8A, ZBTB8B, ZBTB9, ZC3H8, ZEB1, ZEB2, ZFAT, ZFHX2, ZFHX3, ZFHX4, ZFP1, ZFP14, ZFP2, ZFP28, ZFP3, ZFP30, ZFP37, ZFP41, ZFP42, ZFP57, ZFP62, ZFP64, ZFP69, ZFP69B, ZFP82, ZFP90, ZFP91, ZFP92, ZFPM1, ZFPM2, ZFX, ZFY, ZGLP1, ZGPAT, ZHX1, ZHX2, ZHX3, ZIC1, ZIC2, ZIC3, ZIC4, ZIC5, ZIK1, ZIM2, ZIM3, ZKSCAN1, ZKSCAN2, ZKSCAN3, ZKSCAN4, ZKSCAN5, ZKSCAN7, ZKSCAN8, ZMAT1, ZMAT4, ZNF10, ZNF100, ZNF101, ZNF107, ZNF112, ZNF114, ZNF117, ZNF12, ZNF121, ZNF124, ZNF132, ZNF133, ZNF134, ZNF135, ZNF136, ZNF138, ZNF14, ZNF140, ZNF141, ZNF142, ZNF143, ZNF146, ZNF148, ZNF154, ZNF155, ZNF157, ZNF16, ZNF160, ZNF165, ZNF169, ZNF17, ZNF174, ZNF175, ZNF177, ZNF18, ZNF180, ZNF181, ZNF182, ZNF184, ZNF189, ZNF19, ZNF195, ZNF197, ZNF2, ZNF20, ZNF200, ZNF202, ZNF205, ZNF207, ZNF208, ZNF211, ZNF212, ZNF213, ZNF214, ZNF215, ZNF217, ZNF219, ZNF22, ZNF221, ZNF222, ZNF223, ZNF224, ZNF225, ZNF226, ZNF227, ZNF229, ZNF23, ZNF230, ZNF232, ZNF233, ZNF234, ZNF235, ZNF236, ZNF239, ZNF24, ZNF248, ZNF25, ZNF250, ZNF251, ZNF253, ZNF254, ZNF256, ZNF257, ZNF26, ZNF260, ZNF263, ZNF264, ZNF266, ZNF267, ZNF268, ZNF273, ZNF274, ZNF275, ZNF276, ZNF277, ZNF28, ZNF280A, ZNF280B, ZNF280C, ZNF280D, ZNF281, ZNF282, ZNF283, ZNF284, ZNF285, ZNF286A, ZNF287, ZNF292, ZNF296, ZNF3, ZNF30, ZNF300, ZNF302, ZNF304, ZNF311, ZNF316, ZNF317, ZNF318, ZNF319, ZNF32, ZNF320, ZNF322, ZNF324, ZNF324B, ZNF326, ZNF329, ZNF331, ZNF333, ZNF334, ZNF335, ZNF337, ZNF33A, ZNF33B, ZNF34, ZNF341, ZNF343, ZNF345, ZNF346, ZNF347, ZNF35, ZNF350, ZNF354A, ZNF354B, ZNF354C, ZNF358, ZNF362, ZNF365, ZNF366, ZNF367, ZNF37A, ZNF382, ZNF383, ZNF384, ZNF385A, ZNF385B, ZNF385C, ZNF385D, ZNF391, ZNF394, ZNF395, ZNF396, ZNF397, ZNF398, ZNF404, ZNF407, ZNF408, ZNF41, ZNF410, ZNF414, ZNF415, ZNF416, ZNF417, ZNF418, ZNF419, ZNF420, ZNF423, ZNF425, ZNF426, ZNF428, ZNF429, ZNF43, ZNF430, ZNF431, ZNF432, ZNF433, ZNF436, ZNF438, ZNF439, ZNF44, ZNF440, ZNF441, ZNF442, ZNF443, ZNF444, ZNF445, ZNF446, ZNF449, ZNF45, ZNF451, ZNF454, ZNF460, ZNF461, ZNF462, ZNF467, ZNF468, ZNF469, ZNF470, ZNF471, ZNF473, ZNF474, ZNF479, ZNF48, ZNF480, ZNF483, ZNF484, ZNF485, ZNF486, ZNF487, ZNF488, ZNF490, ZNF491, ZNF492, ZNF493, ZNF496, ZNF497, ZNF500, ZNF501, ZNF502, ZNF503, ZNF506, ZNF507, ZNF510, ZNF511, ZNF512, ZNF512B, ZNF513, ZNF514, ZNF516, ZNF517, ZNF518A, ZNF518B, ZNF519, ZNF521, ZNF524, ZNF525, ZNF526, ZNF527, ZNF528, ZNF529, ZNF530, ZNF532, ZNF534, ZNF536, ZNF540, ZNF541, ZNF543, ZNF544, ZNF546, ZNF547, ZNF548, ZNF549, ZNF550, ZNF551, ZNF552, ZNF554, ZNF555, ZNF556, ZNF557, ZNF558, ZNF559, ZNF560, ZNF561, ZNF562, ZNF563, ZNF564, ZNF565, ZNF566, ZNF567, ZNF568, ZNF569, ZNF57, ZNF570, ZNF571, ZNF572, ZNF573, ZNF574, ZNF575, ZNF576, ZNF577, ZNF578, ZNF579, ZNF580, ZNF581, ZNF582, ZNF583, ZNF584, ZNF585A, ZNF585B, ZNF586, ZNF587, ZNF587B, ZNF589, ZNF592, ZNF594, ZNF595, ZNF596, ZNF597, ZNF598, ZNF599, ZNF600, ZNF605, ZNF606, ZNF607, ZNF608, ZNF609, ZNF610, ZNF611, ZNF613, ZNF614, ZNF615, ZNF616, ZNF618, ZNF619, ZNF620, ZNF621, ZNF623, ZNF624, ZNF625, ZNF626, ZNF627, ZNF628, ZNF629, ZNF630, ZNF639, ZNF641, ZNF644, ZNF646, ZNF648, ZNF649, ZNF652, ZNF653, ZNF654, ZNF655, ZNF658, ZNF66, ZNF660, ZNF662, ZNF664, ZNF665, ZNF667, ZNF668, ZNF669, ZNF670, ZNF671, ZNF672, ZNF674, ZNF675, ZNF676, ZNF677, ZNF678, ZNF679, ZNF680, ZNF681, ZNF682, ZNF683, ZNF684, ZNF687, ZNF688, ZNF689, ZNF69, ZNF691, ZNF692, ZNF695, ZNF696, ZNF697, ZNF699, ZNF7, ZNF70, ZNF700, ZNF701, ZNF703, ZNF704, ZNF705A, ZNF705B, ZNF705D, ZNF705G, ZNF706, ZNF707, ZNF708, ZNF709, ZNF71, ZNF710, ZNF711, ZNF713, ZNF714, ZNF716, ZNF717, ZNF718, ZNF721, ZNF724, ZNF726, ZNF727, ZNF728, ZNF729, ZNF730, ZNF732, ZNF735, ZNF736, ZNF737, ZNF74, ZNF740, ZNF746, ZNF747, ZNF749, ZNF750, ZNF75A, ZNF75D, ZNF76, ZNF761, ZNF763, ZNF764, ZNF765, ZNF766, ZNF768, ZNF77, ZNF770, ZNF771, ZNF772, ZNF773, ZNF774, ZNF775, ZNF776, ZNF777, ZNF778, ZNF780A, ZNF780B, ZNF782, ZNF783, ZNF784, ZNF785, ZNF786, ZNF787, ZNF789, ZNF79, ZNF790, ZNF791, ZNF792, ZNF793, ZNF799, ZNF8, ZNF80, ZNF800, ZNF804A, ZNF804B, ZNF805, ZNF808, ZNF81, ZNF813, ZNF814, ZNF816, ZNF821, ZNF823, ZNF827, ZNF829, ZNF83, ZNF830, ZNF831, ZNF835, ZNF836, ZNF837, ZNF84, ZNF841, ZNF843, ZNF844, ZNF845, ZNF846, ZNF85, ZNF850, ZNF852, ZNF853, ZNF860, ZNF865, ZNF875, ZNF878, ZNF879, ZNF880, ZNF883, ZNF888, ZNF891, ZNF90, ZNF91, ZNF92, ZNF93, ZNF98, ZNF99, ZSCAN1, ZSCAN10, ZSCAN12, ZSCAN16, ZSCAN18, ZSCAN2, ZSCAN20, ZSCAN21, ZSCAN22, ZSCAN23, ZSCAN25, ZSCAN26, ZSCAN29, ZSCAN30, ZSCAN31, ZSCAN32, ZSCAN4, ZSCAN5A, ZSCAN5B, ZSCAN5C, ZSCAN9, ZUP1, ZXDA, ZXDB, ZXDC, ZZZ3
